Paper: PMC11194592
Source: Rummagene, which extracts columns of genes from supplementary tables. Genes are given as human symbols even where the study used another organism, and not in the table's order.

Column: pnas.2320782121.sapp.pdf-0-Gene
Genes (8): YTHDF1, METTL4, METTL16, YTHDF3, METTL14, YTHDC1, YTHDF2, METTL3
